Paper: PMC5643563
Source: Rummagene, which extracts columns of genes from supplementary tables. Genes are given as human symbols even where the study used another organism, and not in the table's order.

Column: main.nxml--Gene_symbol
Caption: number of related differentially expressed genes shown in Table 2, Table 3, Table 4, **Table 5**  Differential expressed genes related to apoptosisPYCARDBAXCTSBPMAIP1NEK6BIRC5INHBANUP62CDC2TP53INP1MYBL2EGLN3LCKTNFRSF12APRKDCAPOEMRPS30THY1SFRP1PIK3R1ANGPTL4
Genes (20): NUP62 TP53INP1 THY1 TNFRSF12A EGLN3 PIK3R1 MRPS30 SFRP1 PMAIP1 NEK6 LCK MYBL2 BIRC5 PRKDC INHBA APOE CTSB PYCARD BAX ANGPTL4
